Gene lists read by software from the paper's tables and supplementary files (Rummagene). Names were converted to human gene symbols, whatever the organism studied; row order is not kept.

Genes (6): CD14, NR4A2, TNFAIP3, IL10, CD19, TNF
Column: 11033_2022_7320_MOESM2_ESM.docx-0-
Caption: Supplementary file2 (DOCX 16 kb)

Paper: PMC9262796
